Paper: PMC7753982
Gene lists read by software from the paper's tables and supplementary files (Rummagene). Names were converted to human gene symbols, whatever the organism studied; row order is not kept.

Column: JCMM-24-13751-s002.docx-0-Gene
Caption: on allele frequency and function, 137 variants in 123 genes were finally identified (Table **S2**)  Table S2  Click here for additional data file
Genes (123): ACE, AHCY, AKR1C4, ALOX5AP, ANK2, ASPN, ASXL3, ATN1, ATXN1, AUTS2, AXIN2, B9D1, C2, CALCR, CARD11, CEP164, CHCHD10, CHD7, CHD8, CISH, COL18A1, CREBBP, CTH, CUBN, DDHD1, DIAPH1, DISC1, DMXL2, DNAH11, DNAJB6, DNM1L, DSC2, DSC3, DSP, DYNC2H1, EDNRB, EPX, FAT4, FGF3, FGF8, FRAS1, FREM2, FSCN2, FTCD, FYCO1, GGCX, GIGYF2, GOT1, GP6, HAVCR1, HLA-DQB1, HMCN1, HRG, HYAL1, IL17RA, ITGA3, KARS1, KCNA5, KIF1A, KIZ, KLF11, KRT2, LARGE1, LHX3, LONP1, LRMDA, LTBP2, LYST, LZTS1, MAML2, MBTPS2, MCC, MEF2A, MESP2, MRTFA, MSH3, MYH9, MYLK2, MYO5B, NBEAL2, NLRP12, OTOG, PCNT, PGAP1, PIEZO2, PLK4, PNPLA6, POU6F2, PROKR2, PTCH1, PTCH2, PUS1, RAI1, RB1, RET, RFXAP, RP1L1, RSPH9, SBF1, SCN1B, SDC3, SFTPC, SHROOM4, SLC10A2, SLC27A4, SLC34A3, SLC5A7, TBP, TCTN3, TENM3, TGM1, TICAM1, TMIE, TSC2, TTN, TUBA8, TWIST1, USH1C, WDR35, WWOX, ZFHX4, ZMYND15, ZNF469

Column: JCMM-24-13751.nxml--Gene
Caption: In human, more than one hundred of TBX5 mutations identified are associated with HOS. **1**  The diseases associated with congenital malformation of heart and dactylYY1AP1DDX59‐EVC2RAB23MAP3K7ARID1BTWIST1FGFR2CACNA1CTBX5DLL4ADAMTS17SALL1KCNJ2MEGF8MKKSBMP2TBX1RBM10GPC3FLNA
Genes (21): ADAMTS17, ARID1B, BMP2, CACNA1C, DDX59, DLL4, EVC2, FGFR2, FLNA, GPC3, KCNJ2, MAP3K7, MEGF8, MKKS, RAB23, RBM10, SALL1, TBX1, TBX5, TWIST1, YY1AP1
